Gene lists read by software from the paper's tables and supplementary files (Rummagene). Names were converted to human gene symbols, whatever the organism studied; row order is not kept.

Genes (8): CD4, B2M, NT5E, CD34, PTPRC, CD19, THY1, HLA-G
Column: mmc1.docx-1-Antigen_recognized
Caption: Multimedia component 1

Paper: PMC9582586
